Paper: PMC9395525 (part 1 of 4)
Source: Rummagene, which extracts columns of genes from supplementary tables. Genes are given as human symbols even where the study used another organism, and not in the table's order.

Column: 41467_2022_32691_MOESM4_ESM.xlsx-fig_1f_cluster_markers_table-X
Caption: of the ‘Seurat’ pipeline30 to identify cell type-specific transcripts distinguishing each cell population (Fig. **1**)  Supplementary Data 1
Genes (1669): S100A4, RUNX3, PRDX3, HES1, AGO2, CSGALNACT2, CD38, MPEG1, RPS11, IREB2, PDCD6IP, MZB1, DMTF1, BTN3A1, EEA1, PSMD11, TPSB2, DENND11, RALB, DNAJC13, MBNL3, PRRC2B, PTPRE, CLEC4A, SPCS2, COL4A3, HSP90AA1, API5, TMEM39A, FUCA1, TSPAN3, CDK6, PXK, ACTB, MT-CO1, PRRC2C, ANO6, MT-CO2, MAGED1, ATG3, RASSF5, LSM14A, RPL7A, SELENOK, DIP2B, APC, CLOCK, PABPC4, PRR14L, SSR3, MOSPD2, GBE1, NABP1, UBE2R2, FUS, TAGLN2, IL1B, TM7SF3, ANKFY1, SEC13, AKAP11, CD2AP, CD22, SHTN1, HPGD, EFCAB14, EPB41, HERC1, ZMYND11, ELK4, ARFGAP3, FBXL5, MAPK14, EDEM3, MBOAT7, USP7, ATRX, FYN, PTPRC, FGD4, RAB1A, NAV1, INTS6L, PHIP, MS4A7, ARID5B, REL, ALAS1, ATP5PB, GABPA, NCEH1, GLG1, TNFAIP3, NR1D2, BRK1, TLR7, NPHP3, NSD3, TCP1, PFN1, NPC2, SH3BGRL3, PECAM1, ATP5F1C, FAM13A, PSAT1, TAOK1, YWHAB, HIPK2, IFI16, ZNF217, SUZ12, FMN1, DAB2, UBE2W, PRDX1, TRIM44, VAMP8, MT-CO3, CAMK2D, PDS5A, UBA1, AVL9, TMED10, ALDH1L2, HNRNPC, PBX1, CDK14, SSR4, SPG11, CYB5R4, CEP170, TGOLN2, SEC24D, CREBZF, SEPTIN11, NEMF, TASOR2, CD55, SAMD9L, SUCLG2, OSBPL1A, CLEC7A, ABCB1, STX12, AKR1B1, HSPA8, SECISBP2L, UVRAG, PIAS2, CIITA, KPNA4, MT-ND1, SACM1L, RPL37, SNX3, SLC25A36, JAML, MSN, RGS1, GIMAP4, SAMD9, BLNK, ATAD2B, PSMA7, CHPF, KLRD1, RGCC, HLA-E, DUSP6, PLEK, PLAC8, DST, ACTR2, IQGAP1, RPS14, HEG1, SERBP1, TRIM24, TBXAS1, MERTK, ADGRE2, HLA-B, MOB1A, IDI1, TRIR, XBP1, JARID2, H4C3, IKZF2, PHACTR2, KIAA0930, KRR1, GRK3, MT-ATP6, STAT3, LUC7L3, G3BP1, FMNL3, AXL, SLC40A1, GDI2, TRAM1, IARS1, EBF1, PIK3R1, IL33R, HLA-DOA, HNRNPU, STMP1, PPP1R12A, CAPN2, TRAM2, DOCK5, LAP3, ADCY7, MED13L, ATXN7, CCAR1, MT-ND4, CMIP, LMAN1, WASHC4, HAT1, CD163L1, ALS2, FKBP5, SMARCA5, FRYL, MON2, GATAD1, C1orf162, ITSN1, BASP1, MYL12B, EVI5, TBC1D9, NFIC, GORASP2, FUBP1, COX7A2L, TNS1, UBE4A, SPECC1, SLC39A10, SLC15A3, FCRL2, CADPS, CRELD2, SOAT1, FKBP15, SH3GLB1, C1QA, TMCO1, SERF2, HS6ST1, IRF8, IFNGR2, ZNRF1, TBC1D14, TRMT112, PREPL, ZFYVE16, SSR2, DARS1, PTGES3, DBNL, MT-CYB, TMEM176B, IER3IP1, PDIA5, SON, SELL, SEMA4A, PNN, NEK7, CD1D, ZFHX3, ST13, KIAA1549, TXNIP, TMF1, SLC18A2, ELL2, CTSH, MLEC, TUBB, EP300, SPEN, HIPK1, COLGALT1, SET, CHMP3, ITGAV, CPED1, CNOT7, ENO1, PLAT, MKNK1, ITSN2, TLR4, KCNK6, DHX9, MITF, UHMK1, JCHAIN, ATF4, ELOVL5, ARHGAP9, TNRC6A, HLA-DOB, DDOST, MAOB, TRIM38, SMIM14, INSR, MT-ATP8, RASSF2, WAPL, TMEM184B, FCRL1, PGM3, PAIP2, STAT2, CTTNBP2, SLC44A1, RHOBTB3, CSDE1, OS9, DNMT3A, CMKLR1, KMT5B, MDH1, SNX29, SREBF2, UBB, RPLP1, DDI2, PIK3R6, WDFY2, ATG4C, SYTL3, KLF12, ITGA9, IGLL5, CDK15, SEPTIN9, GAS7, RFLNB, VDAC1, MAN2A1, COMMD3, LCP2, TMEM87A, SPOCK2, RAB27B, TTLL7, DCP2, CD93, LYPLA1, MANBA, PURA, NPM1, SP140, WWC3, SLC23A2, TIAM2, MGAT4A, HNRNPA3, ARMC8, BMPR2, AP2M1, MAPKAPK2, PLPP5, RPL34, NUMB, CSF2RB, FNIP1, GSPT1, SEC22C, TIMP3, MIB1, RBM8A, ARID4A, CDV3, RHOA, USP14, HSD17B11, ACSL3, ACER3, ADGRE5, USP22, BIRC2, FMNL2, RNASEH2B, ATP5MC3, SRP9, DDX6, SNX9, TM9SF2, ZFP36L1, LMBRD2, PRCP, CCNG2, THOC2, DYNC1H1, CCPG1, SP110, SLC11A2, LGALS3, PDK1, POU2AF1, SETD5, RPS27L, SLAMF7, CAT, PARP9, MDN1, ADK, ITK, RPL27A, BTN3A2, FYB1, RGL1, ITGA6, PTAFR, CKAP4, SRSF10, GATA2, ARID1B, LGALS9, HINT1, TACC1, KLF13, MS4A4A, RBM5, NCOA2, LEPROTL1, POGZ, ANKRD10, HLA-A, HLA-F, RNF149, RPN1, GASK1B, CST3, PHACTR1, PPP4R3B, RPS5, TRIM14, CD81, SLA, MAPRE1, HCK, CNPY3, ATP11B, PHTF2, ATOSA, SHPRH, GIGYF2, ATP5MC2, OSBPL9, SEC11A, STRBP, P2RX1, NSD1, XIAP, ARF4, ALG2, SH3BP5, DPYD, FAM107B, SMAD4, TAF7, IGF2R, SLC15A2, MS4A1, PCYT1A, FKBP11, P2RX5, AIF1, PTP4A2, FCRL5, HOOK3, PLA2G7, MNDA, PARP4, HLA-C, ATP2A2, HMGN3, ANKRD44, SRP54, ARPC3, NIBAN2, ANKRD13A, EIF3M, BBX, C9orf78, PIK3CA, HNRNPR, ANKRD27, SLC2A3, ARHGAP21, SLC20A1, C3AR1, GPCPD1, MEI1, SF3B1, SLC7A1, SUMO3, CAPZA2, AKAP13, CAV1, SRSF4, PBRM1, HSPA1A, RAB14, FAM135A, ZC3H14, DENND4A, ZNF638, SEC23B, HEXB, FCMR, ATP6V0B, YME1L1, PLEKHF2, IDS, LTN1, SLC17A9, RPL23A, MAST4, FAM3C, COBLL1, GLO1, PDIA4, HLA-DQA1, CCDC152, PTK2B, P4HA1, MINDY2, M6PR, SCN7A, STAT1, EIF4G3, DNAJB6, MT-ND3, PRKCA, NAP1L4, SIGLEC8, ALG5, MIS18BP1, RPL13, SAR1B, AARS1, TIAL1, CYRIB, SNX27, YWHAH, PPP1R2, SMC5, WDR11, ESYT1, GPBP1, SPN, CNDP2, IL13RA1, PAG1, MTPN, ARPC2, TET3, MCTP1, CD46, SLC25A3, SIRPA, SRSF6, OTULINL, TPM3, LBH, NDFIP2, NNT, RBM26, MYO5A, ACTN4, TFEC, CFL1, LST1, TNFRSF17, SERP1, MOB1B, PANK3, SETD2, RAD50, HNRNPA2B1, DMXL2, ZNF33A, SELENOS, SLC31A1, MIER1, SASH1, TRAF5, CMPK1, NRP1, UGCG, NCOA1, SCARB2, ALDH1A1, CLMN, GCSAML, JMJD1C, UBC, COMMD6, DPY19L1, LYZ, ARFGEF1, KCNN3, RAD21, OSBPL11, SLCO2B1, TMED2, CD79A, PRKDC, ARID4B, PELI1, HNRNPF, KDELR1, MBD2, SRGAP1, SGPL1, TARBP1, S100A6, SLC16A7, ARHGDIB, TRANK1, REG1A, ADPGK, PAX5, ABCA1, CDC16, PIP4K2A, KLRG1, RASGRP3, RAF1, GCLC, SCIMP, MAP1LC3B, AP5M1, UBE2A, RPL31, TXNDC15, NUCB2, CCNC, ATXN2L, PCGF5, CLIC2, MBNL2, NIPBL, CAMK4, CARD8, CNRIP1, DSC2, GPR171, ABHD2, CREG1, PPM1B, TLE4, UBE2D2, THUMPD1, OSTF1, ERGIC2, PPP2CA, KRCC1, NFKBIZ, KDM5A, FXYD5, TTC14, KREMEN1, ZC3H13, SLC3A2, ARHGEF3, LRRK2, ABCC1, ELMO1, GZMA, ACO2, LARP4B, RALGPS2, PLAGL1, SLC8A1, BHLHE40, NCF2, MAP2K1, CTR9, MLPH, USP24, OSTC, KHDRBS1, ALDOA, PHKB, COTL1, ARHGAP15, EIF4A2, FOSL2, ENTPD1, CREB1, IL4R, MYB, MECP2, IL18R1, LPAR6, UBR1, HOOK1, PRPF38B, PDIA6, CPM, ALOX5AP, GSAP, EID1, ZDHHC17, IL10RA, PCNX4, WDFY3, MEF2C, MGST2, FEZ2, LDHB, KRT1, PTPN12, DDX24, ADAM10, AFTPH, LCK, ITM2B, RGS18, MT-ND5, CCNDBP1, REEP5, BPTF, THEMIS, TMEM131, PTBP3, LILRB5, CPEB4, RPL15, ANXA4, SH3BP2, ATP8A1, ASCC3, PCBP1, SYK, SF3B2, SYVN1, ZC3H7A, EVI2B, GLCCI1, ZFAND6, JAK2, TNFAIP2, TMEM167A, NUDT21, TOP1, NFKB1, TPD52, CCNY, CD247, ARF3, TCERG1, TMEM87B, LMAN2, PPP2R2A, ATP10D, VASP, PNISR, MARF1, NHLRC3, SCAPER, HLA-DQB1, TLR2, TAP1, TESPA1, SRSF2, TCF4, ROCK1, BAZ1A, PIM2, CDC50A, TMEM154, GPR65, EFHD2, SMARCA2, GGA2, YWHAE, ATP6V1F, XRN2, A2M, VPS35, USO1, COX6C, OFD1, CLEC10A, CDK4, SCP2, KANK1, DYRK2, FCHO2, SPATS2, GOLGA8B, GNG5, PIP5K1B, HECTD1, RPL23, TCF7L2, BDP1, JUN, ABHD4, CACUL1, NT5C3A, ATP6V1B2, DHRS7, VAT1, CDK2AP2, PCM1, ARIH2, RAB3GAP1, NIBAN1, ITGB2, PLAAT4, XAF1, FAM222B, PSAP, NBN, TNFSF13B, GNG2, CAVIN2, PPP6R3, CTNNBL1, HS3ST1, RHEX, COX8A, HERC4, CASP4, NPL, STAG1, XPO1, HNMT, TLN1, MAP4K4, EPSTI1, TMEM258, OST4, DENND4C, SMC6, PRKX, NMT2, RPS17, CUL5, CCNL2, DNMT1, ASH1L, RAB30, MBNL1, BEX4, STARD7, RIC1, POMP, IL32, RBX1, FUCA2, SRPRA, B2M, SEC61B, UBE2D1, HM13, MKLN1, MAFB, MARCHF1, RPL10, DHRS9, UHRF2, ST8SIA4, P2RY13, IL6ST, ARHGAP24, LRCH1, MPHOSPH9, SVIP, CSF1R, MBP, VPS13C, SPART, MT-ND2, PCMT1, PPP2R5E, ATP8B4, SKAP1, SEC24A, DENND5B, BACH1, CALM2, GPR160, PHF10, IL18, METAP2, SGK3, MEIS2, CRYBG3, DCK, BCL11A, MSR1, VSIG4, PRKAR2A, SDCCAG8, CNOT1, TMEM165, SSH2, LIF, BRD4, ACTG1, YWHAQ, KTN1, SEL1L3, MGAT1, USP34, FPR3, BRI3BP, GPAT3, EIF3H, DAPK1, TMEM214, RPS21, SGPP1, IGSF6, RHOT1, EIF5, SPCS1, EPB41L1, KANSL1, SLTM, PREB, SMAD5, ARID1A, DNAJC3, DNASE1L3, PITPNB, RAD23B, ATRAID, ENPP2, CHMP1B, TRPS1, CDK17, ATXN1, SLC35B1, ERAP1, MTHFD2, ZMYM2, TRA2A, VEZF1, ARHGAP17, KCTD12, KAT6A, SSB, CRTAP, SUSD6, GPNMB, MAN1A1, DOCK7, BCLAF1, ANXA7, HNRNPAB, ADAP2, DDX46, RAB5B, ADAM19, DLG1, CD8A, GYG1, FLI1, CAPG, TIMP1, ADAMDEC1, TDRD3, KDM7A, LPP, ATP5F1E, PTMA, GRAP2, VPS41, IFNAR1, CERS6, PSME1, SNX30, DERL3, CD36, BTK, NFATC2, TMEM243, EIF2S3, LAPTM5, CD99, CTSL, ID2, TP53INP1, HSP90B1, ZNF280D, ADRB2, PIKFYVE, P4HB, PLEKHA1, PPP1R16B, PPIG, HMGN1, GBP2, SRPRB, NHSL3, INSIG1, FAM13B, MYO9B, CBX3, LASP1, RAB31, SNX6, ANP32E, TNPO1, PBX3, PLSCR1, ZNF148, EPB41L3, PCBP2, SLC1A4, CERS2, GAPVD1, CUTA, MYD88, HYOU1, SEC11C, SCD, ABCC5, CADPS2, SATB1, LY86, CNTRL, LPGAT1, BICD2, HVCN1, SLC7A8, TCF12, NOP58, HYCC1, RREB1, HDLBP, SEC14L1, RPN2, HSPA5, WBP2, GSTK1, CUX1, GCC2, PAK1, CASP8AP2, SLC46A3, ITGA8, CLIC1, SCAF11, MYH9, ATP1B3, MAGT1, PHF20L1, TMEM205, DZIP3, SDC1, C1QC, TGFBI, ZBTB4, ZNF644, SPPL3, WNK1, PRNP, PNRC1, VPS8, KIF5B, DLC1, GIT2, SEC61G, TNRC6C, VAV3, GNPDA1, HACD4, ARMCX3, CCR1, TMEM14B, SMS, IFNGR1, PRDX6, PHC3, FKBP2, GIMAP7, ADORA3, DAZAP2, CNOT2, CLPTM1L, FCRL3, MACF1, N4BP2L2, RRBP1, SLC45A3, SLC35A3, CIRBP, LRRFIP1, JUNB, ADGRG6, CUL3, SKP1, TOMM7, ETNK1, DSTN, PRKCD, SBNO1, AP1B1, LUC7L, DIAPH1, ERGIC3, HNRNPUL1, REV3L, DDX3X, EEF1B2, ANKIB1, ATG16L2, CEPT1, AGAP1, WIPI1, SAP18, UQCRQ, STMN1, ATF6, CAND1, ARHGAP25, CKAP5, TPM4, RPL12, SSH1, RAB3GAP2, UBE2J1, MORC3, GOLIM4, STXBP6, SMG1, LAT2, TSPAN13, UBQLN1, VOPP1, RSF1, CXCR4, H2AZ1, IRAG2, ZSWIM6, CTNNA1, USP53, KCNA3, MAPK1, ARHGAP5, CPVL, SIGLEC6, SULF2, WDR1, ADA2, TMEM106B, CASP1, MARCHF7, TLR10, ATP6V0A2, NAAA, VPS36, ZNF24, CALHM6, CHD7, SEL1L, RPS7, FNDC3B, TSPYL1, HLTF, CNTLN, TMEM131L, SLC43A3, SIGLEC10, RBM3, SF1, AOAH, TIAM1, ACTN1, UBE2H, CLTC, CD83, ARL6IP5, RPL28, UBE2D3, HOPX, ESD, WWP1, CTSG, FOXN2, SMC4, IFITM2, TOP2B, FADS1, ISG20, FICD, ZNF655, SGMS1, ATP5MG, TPSAB1, FRMD4B, YIPF4, SNX10, CYSLTR1, FGD2, PLCB2, PAQR5, INPP5D, ZC3H15, LUC7L2, CXCL12, CCNI, RGS2, PRDM1, RANBP2, GRSF1, B4GALT3, TOMM20, C1QB, CTSD, SLC6A6, TMEM59, RB1CC1, VWA5A, ZFP36L2, CCDC186, AHR, CAMLG, MKRN1, SPPL2A, NR3C1, ABCE1, CD53, CDC42SE1, DSE, RAB6A, SCPEP1, MAP3K5, SP3, ARPC5, GNG7, HNRNPD, ACAP2, USP33, HPGDS, NDFIP1, MRC1, KMT2C, SMG7, ITGAE, KLF6, RBMS1, TFRC, DUSP5, RBM6, CERT1, CHN2, MARCHF8, MANF, ZFP91, ACTR3, SNX2, MOXD1, EPC1, CD59, CD82, MPP1, MANEA, TXNDC11, PTGS1, ALCAM, SRRM1, GABARAPL2, SPATS2L, GBP4, LGMN, MPHOSPH8, SNX13, VPREB3, OSBPL3, UBR3, PRDX4, GBP5, NIPA2, ANTXR2, STAT4, CCT2, CDC42, SLC4A7, BANK1, TGFBR2, CD302, TRPM7, CD209, SNRNP200, PRPF40A, DAP3, SLC8A3, PPM1H, SERPINB9, GM2A, RCN2, GAPT, SPG21, FNDC3A, BLTP1, RCOR1, RNF44, MGAT5, BLTP3A, PIK3AP1, DOCK10, VPS13B, COL24A1, GALC, MYCBP2, HNRNPM, METTL9, TIMP2, OSBPL8, HSPA13, NUFIP2, UTRN, RPL4, USP6NL, TMEM14C, RUBCNL, PRKAR1A, CD200R1, YY1, H2AZ2, ZNF215, PTPRJ, SWAP70, SFPQ, INO80D, SIK3, MAPRE2, PDLIM5, ALDH5A1, FXR1, ATP6V0E1, SLC7A7, CD163, FBH1, TSC22D1, STIM2, EPB41L2, PMP22, HP1BP3, RC3H1, CALU, DIP2A, HADHB, YLPM1, BAZ1B, SNX18, LAIR1, LARP1B, DCTD, HIGD2A, CANX, MTMR6, TNIK, CTBP2, HSH2D, GCA, RBM47, DOCK11, DENND3, BTF3L4, RPS8, LCOR, LDHA, MSL1, NF1, PPIB, RIPOR2, PRDM2, DNAJC21, SCML4, ADAR, SPOPL, AGPS, CYBB, PARP15, NFIA, TENT5A, LCP1, CLIC4, AGO3, STAB1, RERE, ATF2, HNRNPK, ITPR1, SLC12A6, DEK, ATP2C1, TRIM33, DNAJC10, EMC4, TMED4, ERVFRD-1, IVNS1ABP, LACC1, TRIO, ANXA2, ITPRIPL2, LAMP1, SRSF11, RP2, CPNE5, SYTL2, DKC1, TMEM33, ZNF275, SUB1, ITGAM, PPP1R11, CAP1, KLHL6, IFNAR2, GGTA1, ARPC1B, GPR34, CGGBP1, RBM25, ROCK2, TIFA, PITPNC1, TMEM45A, NAP1L1, CD63, KDELR2, TTC3, DOK3, KPNB1, PIK3C2A, ALDH2, SNX5, TGFBR1, ERO1A, FBXW7, SOD2, PARM1, AP1G1, RNASE6, PPHLN1, UAP1, DIPK1A, EAF2, FOSB, CTNND1, BRWD1, ANP32B, RPL18, EIF1AX, STARD4, NAA50, FCER1A, RASA1, ABCC4, CALR, MAX, SENP6, CAB39, ZNF106, MARCKS, CCSER2, ATR, YTHDC2, ZMIZ1, WAC, ADH5, BLCAP, SRP19, DNAJB9, SLC26A2, LAMP2, ITM2C, NFKBIA, IFITM3, SIPA1L2, PABPC1, EWSR1, KMT2E, SEC62, PAK2, PDLIM1, JTB, ATP5F1B, TNFAIP8, PAWR, ETS2, MPC1, DNAJC1, PKN2, ISCU, IRF4, BRD10, ZRANB2, USP15, STAG2, MYL6, PDIA3, DEGS1, N4BP1, BACE2, PSIP1, CELF1, NPTN, NIN, NAGA, HSPA9, IBTK, CR1, STAT6, TMSB10, HMGB1, BTG1, PSMB2, MYDGF, CREBBP, HSD17B12, PDK4, CAPZA1, TRIB1, ZDHHC21, GNB1, TMSB4X, ST6GAL1, RNF144A, RPL19, RDX, SLC25A24, UBL3, C21orf91, GATM, CHST15, SLC12A7, ADAM9, LPCAT2, CYFIP1, CLU, MT-ND4L, HCST, SHOC2, PLIN2, BMI1, MS4A6A, VASH1, DYRK1A, OGFRL1, EDEM1, STX3, HDC, TTC39B, HERPUD1, RGS13, CCDC50, MAN1A2, IRS2, EIF2AK3, ARL4C, ENAM, RPL36AL, FBXO9, FCGRT, NXPE3, ODC1, RPS4X, KDELR3, BMP6, TTYH3, AGFG1, CD86, PHF20, KLHL24, TRIP12, BTBD7, ABI1, CHSY1, ASAP1, AMPD1, ACADM, IGF1, ERBIN, CYRIA, PYHIN1, SPTAN1, LPIN2, PGK1, TC2N, TMEM176A, CREB3L2, CD160, QPCT, PPP1R21, SRI, AFF1, EZR, SIGLEC1, TMOD3, NCOR1, GNB4, SKIC3, CPPED1, NFATC2IP, CELF2, RAB18, SPINT2, CTDSP2, GMPR, CNST, FUT8, DRAM2, SP100, CHMP5, RCSD1, TUT7, RPS24, EIF4G2, ARPC4, DR1, TNFSF10, HLA-DMA, RPL35A, ERLEC1, CD3D, PNOC, LPIN1, SESN3, AFF4, PPP1CB, ABLIM1, EIF2AK4, USP16, HLA-DMB, CR2, SMC1A, CEP57, SREK1, RAP2A, FCHSD2, TENT5C, PRPF8, FLOT1, NAGK, DOCK4, EGR1, RAPGEF2, BNIP3L, FRMD4A, SPCS3, EIF1, GAB1, TBL1XR1, SMYD3

Column: 41467_2022_32691_MOESM4_ESM.xlsx-fig_1f_cluster_markers_table-gene
Caption: of the ‘Seurat’ pipeline30 to identify cell type-specific transcripts distinguishing each cell population (Fig. **1**)  Supplementary Data 1
Genes (2191): SERINC3, ATP8B4, EIF1AX, PTPN22, AKR1B1, ELL2, VAT1, HIF1A, SMURF2, YIPF4, YWHAG, PPHLN1, RB1, CD36, STXBP6, ATP13A3, RIPOR2, ADAM28, DPYSL2, VSIG4, FMNL3, ARIH1, ANKRD12, WDR26, CPNE3, UBE2D3, AHR, KAT2B, SGPL1, AKNA, TNFAIP8, SIK3, LUC7L2, RRBP1, AARS1, SMG1, OSBPL1A, ARF4, SEC62, FKBP5, CAMLG, CREBZF, CBLB, ZC3H15, CFL1, MORC3, SLTM, PARP9, PELI1, GPNMB, FAM91A1, RAB5B, JCHAIN, ERVFRD-1, TAOK3, ATP6V1A, ARID4B, SRSF8, CD93, ARAP2, CBFB, MDM4, CAP1, MCTP2, HDLBP, MCTP1, ITPR2, NFE2L2, NPHP3, SKIL, MLEC, FRYL, MAF, SRSF6, SLC6A6, RGS10, ISG20, ITM2C, MITF, HEXB, ADAM10, KANSL1, HPGDS, LYZ, CEP85L, GSTK1, INPP5D, GNAQ, HNRNPH3, FNBP4, FCMR, BRWD1, LDHB, PNOC, RNASET2, SAMHD1, SRPRA, SLC40A1, OS9, AFF1, ITGAV, ITGA6, ANP32B, RASSF5, SERBP1, PAFAH1B1, PECAM1, FOXP1, MNDA, IRS2, NIN, RPS13, ENO1, C3AR1, MEIS2, RPS2, SMYD3, ITPRIPL2, MACROH2A1, SRRM1, CD1D, NFKBIZ, ZNF106, ALDH5A1, GABPA, ZFP91, UHRF2, DYRK2, ZNF33A, QPCT, FEZ2, ABRACL, TNS1, WASF2, MS4A6A, SPTBN1, CD74, C9orf78, DIP2B, HEG1, MT-ND4L, MARCHF6, ERLEC1, KTN1, JUN, REST, DAP3, RSF1, LCP1, API5, NBN, WDR11, FOXO1, PMP22, CEP57, TNFRSF17, SENP7, STOM, GAB1, MARCHF8, CPPED1, TMX1, PPIB, HNRNPM, HPGD, ATP2B4, RPL22, PIK3AP1, EPS15, SIGLEC8, STK24, TFRC, CAMK4, BCL11A, SNX3, PAX5, SEC14L1, TNPO1, ATP5F1E, BNIP2, HLA-DMA, SEPTIN9, UAP1, STX12, TUT7, UBE3A, UQCRQ, RPS16, MBOAT7, SDCCAG8, EMC4, GPAT3, RPS11, APC, PDE7A, IRF2BP2, ARPC2, RPL13A, PUM2, CDV3, NCOR1, CHD4, CLEC10A, TGFBR1, SEPTIN7, CREBBP, PRNP, LRRFIP1, HLA-DPA1, NFATC2, TIMP2, NUMB, ARL6IP1, TBC1D14, HYCC1, TTLL7, MIER1, LSM14A, SLFN5, SNX18, YWHAH, DIAPH1, MAN1A1, FBXO9, HLA-B, WBP2, SERINC1, SPCS2, TOP2B, MFSD1, ST8SIA4, STK17B, DOCK7, MOSPD2, PXK, CDC42SE2, ACADM, SAR1B, EEF1B2, IL4R, DENND3, PIK3R1, PLEKHA2, RORA, MT-CO1, C2CD5, CRYBG3, MSI2, SLC35A3, ATP5MC3, RNF213, HSPA1B, DOCK11, FRMD4B, VPREB3, RAB14, MYL12A, CTR9, PAG1, GYG1, FBXO11, TTC14, ALDH1L2, AFTPH, RPL23, CTSS, GPR65, STK4, LMBRD2, PABPC1, PRDM2, RC3H1, ADGRG6, SPG11, KRT1, ANKRD27, NAAA, TIMP1, RGCC, TIAM2, WIPF1, MT-CO3, CD164, CRELD2, NOP58, MAOB, PLIN2, SARAF, RALB, LUC7L, ZNF148, CSTB, ADRB2, TMED2, STAT2, MSR1, CD81, TMEM167A, CALU, PDS5A, RNASE6, ITPR1, FCRL3, TM9SF2, LARP1B, MTMR6, TMEM39A, TRAM2, SH2B3, SDC1, SPIN1, RBM5, MON2, ARL6IP5, HNMT, PDCD6IP, SLC3A2, SUPT20H, EIF3H, RERE, VAMP8, CNRIP1, ITGA4, NUCB2, HMGN3, MORF4L1, STRBP, WIPI1, PCYT1A, SLC35B1, CHN2, BRD4, ACSL4, CNTRL, PARP15, DCP2, PRKCH, ANKIB1, SYK, NMT2, DDX24, RAB10, PSME1, UBE2N, FCER1A, TPST2, CAMK2D, GIGYF2, GMPR, ADAM19, VPS41, FCHO2, KDELR1, ADCY7, ATOSA, HCLS1, SENP6, MYDGF, SRPRB, ITSN2, CLDND1, REV3L, SH3GLB1, GCC2, GLCCI1, GCLC, SSB, HNRNPA1, ACO2, BTG1, NIBAN1, MGAT5, CD302, PGK1, RPL27A, PPP2R2A, GGTA1, RPL34, RBM47, MAX, ANXA7, TNIK, NNT, PREPL, DENND1B, TMOD3, NUDT21, PPM1K, SCML4, EIF4E3, DDB1, PIAS2, DPY19L1, DCAF7, RAB3GAP2, AVL9, UBE2H, PRKX, ETV6, PPP6R3, PLAAT4, AKAP9, DIP2A, LRCH1, TNFAIP2, PIAS1, HINT1, ADK, OGFRL1, CTSD, SLC7A1, MGST2, CLPTM1L, HIPK3, NCEH1, IBTK, RPS27A, MCL1, LMAN1, PTPRE, APOL6, CD22, HNRNPH1, ACTR3, XRCC5, LYN, UBC, SHPRH, SH3BGRL3, AP5M1, CCNY, TBL1XR1, SATB1, ABCC1, TOMM20, MDH1, HNRNPD, DLG1, TLR2, PDZD8, HNRNPDL, TGFBI, SRGN, ZNF655, MOB1A, SEPTIN6, SAMSN1, ZNF215, SMG7, UBA52, ZC3H14, CNDP2, NHLRC3, HIPK1, ATXN7, DCTD, ZFAND6, RPS21, TACC1, CYFIP1, ROCK2, MANF, SBNO1, ERAP1, ID2, MT-CYB, TRPS1, DUSP5, NR3C1, HLA-DQB1, PDCD4, RAB1A, CST3, GNPTAB, SNX2, ACER3, ATF2, WSB1, DZIP3, HCST, ANXA1, PPP2R5E, METAP2, GZMA, RANBP2, FUS, DNAJB6, STAT1, RAB30, SRSF7, CRBN, PPP2CA, RAP2A, HDC, DUSP6, SPECC1, YTHDC2, SLC43A3, SPATS2L, DNAJC13, MAP3K1, CAND1, CD209, SPTAN1, ALOX5, ZC3H7A, MPHOSPH9, CHD1, ALCAM, RPL28, ITGA9, TAOK1, NFIA, UBE4A, ZNF275, MACF1, C21orf91, LGALS8, OSBPL9, PDE3B, ERO1A, IFITM2, CREBL2, PRDX4, TUBA1B, HERC4, LDHA, PLEKHB2, ATP2B1, BACH1, FTH1, KCNA3, DYRK1A, IRF8, LAPTM5, USP33, EPC1, JTB, TMED4, RPS12, DNAJC10, MGAT1, BMP6, BAZ1A, SFMBT2, RFLNB, PDIA5, MT-ND3, HYOU1, SMARCA2, DOCK2, BLTP1, CSF2RB, TASOR2, CHD9, P4HA1, DNAJC3, SRP14, DDOST, LYST, KLRG1, UHMK1, SON, CTSH, ANKRD13A, TMBIM6, RAD21, IGF1, SAMD9L, EIF4B, EEA1, PIK3CA, FAM13B, IKZF3, HSD17B12, BTF3L4, PYHIN1, CPED1, CALM1, COBLL1, SPCS3, DOCK4, GNS, PPP1R21, CPEB4, WDFY3, USP53, ALAS1, XRN2, DNMT1, ASXL2, TSC22D1, TGOLN2, REL, STARD7, MS4A2, FXR1, FCRL1, ROCK1, CLIC1, SAT1, ATG4C, NRP1, CCAR1, BDP1, EIF3M, CCR1, TRMT112, LAP3, ADAM9, PRDX6, CCDC152, COMMD3, EIF4EBP2, ITM2A, DOK3, SECISBP2, PHC3, CSDE1, FAM222B, KPNB1, DKC1, MT-ATP6, TIMP3, BACE2, TRIM24, SET, CLEC2D, SNRNP200, CHPT1, RTN4, ASAP1, RPL9, HSPA1A, ACTG1, HSD17B11, CREB3L2, SLC38A2, SKP1, SLC12A6, CD37, CERT1, LAMP2, RASGRP1, SACM1L, DDX17, GAPVD1, FUBP1, GDI2, SRRM2, RBM8A, DNAJC1, FTL, IL2RB, NEK7, SPG21, ABHD4, CBL, INSR, NAV1, ATP6V0A2, ATG16L2, LY86, BIRC2, FDFT1, SMC1A, RPL10, MAPK1, GATM, KMT5B, CLIP1, TLR4, FOSL2, TNRC6B, HNRNPR, M6PR, MPHOSPH8, CDC42, STARD4, SLA, RPN2, CACUL1, SCARB2, GIMAP4, CERS2, ATP6AP2, ANXA11, GPBP1, MSN, GCSAML, XAF1, CLEC4A, IDI1, CLOCK, CUL3, LPP, IGF2R, CXCR4, RASA2, EDEM1, SORL1, HLA-DMB, RPS4X, NPM1, CELF1, GBP2, SERF2, EGR1, OAZ1, IFI16, HIGD2A, SLC15A3, SULF2, PTAR1, PUM1, DSC2, CD200R1, BRD10, SCP2, USO1, TPP1, CCNI, PPT1, TMEM176A, ARL8B, STX16, SHOC2, ARID1A, PRKAR2A, CD99, UTRN, LIF, GNAI2, ABLIM1, TTC3, RPL11, EIF5, UBE2A, NCOR2, PRDX1, LEPROT, NIPA2, EBF1, DARS1, MT-ND2, ARPC4, RPL14, BMI1, ATP2A2, CEP170, TMEM131, MT-ND6, FOXN3, UBL5, SMIM14, PTEN, ST13, TXNIP, TCF4, LPAR6, SOS1, OSTF1, ACTN1, IGLL5, AMPD1, CD82, MRFAP1, PRPF38B, FICD, LASP1, HSD17B4, SETD5, GSPT1, FRMD4A, EID1, DENND5B, SEC13, SF1, ESD, AP3B1, IL2RG, TMEM205, STIM2, MTHFD2, TPD52, SGK3, GAPT, LGMN, TMEM131L, NXPE3, VIM, IL1B, MLPH, HAT1, TMEM154, SOS2, CCNG2, CCND2, TASOR, RGS13, SEC61G, RASGRP3, TMEM14B, TMF1, CYRIB, TNFSF13B, FYB1, UGP2, ALOX5AP, MAN1A2, SELENOP, NPTN, CDK6, TRIB1, PPP1R11, FCRL2, FXYD5, RPS23, NSD1, BMP2K, CTNNA1, ALG2, YME1L1, EFR3A, SELL, LAPTM4A, ARID4A, ARHGAP17, PFN1, SYPL1, SEMA4A, RBMS1, FAM120A, HSH2D, ETS1, IKZF2, KCTD12, LMO4, PDK4, DAB2, SREK1, SPEN, PTPRJ, BHLHE40, ARHGAP21, AP1B1, RB1CC1, P2RX1, CD247, TTYH3, NUCKS1, SLCO2B1, BANK1, LPIN1, WAPL, PAQR5, SPART, CANX, GNAI3, SRSF4, RPS5, STAG1, HDAC9, FLOT1, EMB, RPS6, TCF7L2, PIP5K1B, CAVIN2, ETNK1, PRPF40A, PDK1, ETS2, GASK1B, VPS8, MZB1, GALNT1, ACSL3, TESPA1, MYD88, NAP1L4, ZDHHC20, FMR1, C1orf162, ESYT1, ATP6V1B2, ZBTB20, RPL30, VWA5A, TIAM1, SYTL2, MS4A7, ACTN4, RPS18, IKZF1, MAP3K2, GLO1, TENT5C, CAB39, FLI1, ARHGAP15, RCSD1, SETD2, SNX6, FNDC3B, PGM3, GNB4, MT-CO2, AGPS, ELOVL5, CHD2, SLC38A1, PRKCB, MGAT4A, MEF2C, AMD1, LNPEP, HCK, RPS6KA3, HLA-DRB1, BEX4, KMT2E, SEC61B, FOSB, DCK, CD38, MINDY2, SYVN1, TMED10, MAFB, PNN, DMTF1, PLEKHA1, NF1, SLC39A10, CLTC, JUNB, CAPZB, CSF1R, GPR155, FCHSD2, FKBP11, SLC1A4, BTK, PSAP, ARPC1B, SKIC3, YY1, MPP1, GNB1, ARMC8, MOXD1, FOS, CHST15, LTN1, STMN1, POMP, CCNL2, ATP1B3, ARHGAP25, LCOR, GNG2, SPATS2, H3-3B, CDK14, TRAF3IP3, CEPT1, CXCL12, MBNL3, CD63, HLTF, GMFG, SERPINB1, YWHAQ, NPC2, CCNL1, JAK1, KPNA4, ANKRD36, HS3ST1, SKAP1, LCK, PIK3R6, GPR160, RBPJ, FGL2, SPRED1, LIPA, KRR1, PANK3, WWC3, NONO, UBE2D2, RASA1, ARL4C, HS6ST1, SECISBP2L, PPP2R5C, TET3, PCM1, SYTL3, SPATA13, GRN, CADPS2, FAM3C, RIC1, ALDH1A1, SLC15A2, MEI1, FNIP1, LRRC8C, SLC31A1, FOXN2, ATXN2L, STK17A, PPP1R2, YWHAB, PBX3, ARHGAP18, SNX9, ABCE1, SMARCA5, TXNDC15, CYRIA, ZDHHC17, THUMPD1, NFKBIA, VMP1, OGA, BOD1L1, DDX5, TDRD3, LMAN2, CDK4, ANKRD28, SMC6, CYTIP, RAPGEF2, CTTNBP2, DYNC1LI2, ARHGEF6, UBB, N4BP1, KCNK6, SYNE2, EFCAB14, NAGK, TMPO, FAM135A, SPN, PTAFR, GSAP, MAPRE1, ANTXR2, CASP8AP2, PPM1A, SMCHD1, TAGLN2, CD86, LCP2, PLAGL1, RPL31, GNPDA1, RPS27L, RPL4, FMN1, TRIO, HNRNPA2B1, TNFAIP3, TM2D1, HERC1, CD96, CYBB, CYB5R4, LPCAT2, USP6NL, PLEKHF2, STAT4, TBC1D9, RPL23A, DMXL1, ADORA3, SMC4, KREMEN1, CIRBP, TPSB2, DENND4A, CAPZA2, RREB1, TFEC, USP34, USP8, BICD2, PRKAR1A, KAT6A, C1QC, CAPNS1, LPGAT1, HMGN1, ISCU, MED13L, EIF2AK4, NHERF1, HECA, PTP4A2, MYSM1, STAT3, APBB1IP, PTGES3, NCOA2, BAZ2B, PNISR, TSPAN13, CMPK1, CUTA, NDFIP2, PKM, IRAG2, TMEM123, SRSF2, CBX3, PPP2CB, GALC, CHMP3, EPB41L3, MYL6, CERS6, PRPF8, GOLGA8A, SNX13, SIGLEC10, ZMYND8, RAB27A, PFDN5, AGFG1, CD47, PREX1, SP110, NCOA3, ADH5, SH3KBP1, S100A6, LAIR1, CTDSP2, CYFIP2, CD79A, ITPRID2, KAT6B, PDIA4, SSR4, TLK1, RHOT1, P2RY13, BCLAF1, ADAR, DSE, CD48, TRAF5, USP15, FCGRT, TANK, HSP90AB1, LGALS3, ZC3H13, PLAT, HNRNPC, CD8A, RPL38, TMEM87A, KLF6, ATP6V1F, SELENOS, USP22, SLC2A3, HSP90B1, PITPNB, SASH1, RNF44, GPCPD1, ATF6, BRK1, GPRIN3, TIAL1, FYN, ADPGK, LILRB5, TBXAS1, PPP1R16B, TARBP1, LUC7L3, DENND11, ADGRE2, SNAP23, NFIC, CHMP5, SPAG9, TAX1BP1, RPS7, EZR, RGS18, STAG2, GPR34, CCDC88A, ITGAE, TXNDC11, UBR1, GBP4, DNAJC21, TOMM7, BTN3A2, RPS14, PHIP, SMARCC1, IDH1, NUCLEOLIN, MAP2K1, PRKCD, PALLD, HACD4, ZNF217, HLA-DRA, ZBTB38, CHD7, ODC1, CALM2, URI1, FBXW7, DERL3, UBR3, DBNL, PPM1H, MANEA, HERPUD1, DNASE1L3, XBP1, NCF2, SUSD6, RAD23B, DSTN, RNF19A, PLCB2, GORASP2, RAC1, TNFSF10, IFNGR1, TRANK1, GNA13, TLR7, SHTN1, RAB3GAP1, PEBP1, VPS13C, RAB6A, GCA, FKBP2, NABP1, SLC7A8, FKBP15, EP300, HNRNPA3, CMKLR1, PARM1, COLGALT1, SSR2, CCPG1, ABCC4, ABCA1, SIPA1L2, PSAT1, SLC45A3, ERAP2, STXBP5, MAPK14, IQGAP2, H2AZ1, ARHGEF12, NAGA, ARF6, NPL, ANXA2, GSE1, LRRK2, ANKFY1, CNTLN, CNOT1, ANKRD17, BAZ1B, TMEM243, RCOR1, THEMIS, TOP1, SLC25A3, APLP2, SGPP1, SREBF2, NCOA4, CNOT6L, THOC2, VEZF1, CREB1, TSPYL1, ASCC3, SUB1, ADD3, CD55, MERTK, CYLD, PHF20L1, TMEM45A, GM2A, TES, RO60, TMEM165, DNAJB14, FUCA2, KLF13, RAB7A, OFD1, DICER1, SRP9, ATP2C1, EIF2S3, GLIPR1, PRR14L, IL6ST, GGA2, ARID1B, CPA3, HNRNPAB, TMT1A, ZEB2, HMGB1, MAP3K5, POU2AF1, RPLP1, VPS13A, COL4A3, LBH, PIK3C2A, GPR171, HLA-E, RPS6KA5, TRIM22, UCP2, CCDC14, SLC20A1, USP9X, RPL32, KANK1, STX7, PDIA3, FGD4, C6orf62, MRC1, IL18, MARF1, COL24A1, ZSWIM6, WNK1, MDN1, MYL12B, OSBPL11, USP16, TYROBP, FGD2, IARS1, TENT2, MLLT6, GRB2, ARPC3, SNX29, CNBP, IFNAR1, RAB27B, ATR, RP2, PTPRC, NFAT5, ATF4, WDR1, SLC18A2, TM7SF3, PAPOLA, RAB18, CTSB, ARID5B, TMSB10, TPSAB1, ZDHHC21, PARP14, EIF1, ATP6V0B, BRI3BP, PCBP1, JAML, IQGAP1, ALDH2, ARF3, CNST, RHOG, ERGIC2, PHTF2, ST6GAL1, TTC39B, TGFBR2, RAP2B, HLA-C, MAGED1, SNX27, MBNL1, AXL, ANP32E, PICALM, PLXNC1, CALR, MTPN, FPR3, KLRD1, YWHAZ, PTK2B, LST1, CDC16, PPP1R18, BTAF1, PLCG2, ATP10D, POGZ, TMEM87B, ATM, RCN2, BLCAP, RESF1, JUND, MYO9B, ATAD2B, LGALS9, LACC1, CAST, HNRNPU, SSR3, PAWR, SCPEP1, MT-ATP8, TMX4, SF3B2, CD163L1, SRSF10, AGAP1, SQSTM1, ABHD2, ERN1, SLC8A1, SP3, ATRX, PTMA, ACAP2, SPINT2, MAPKAPK2, TLR10, ARRB2, NDFIP1, IL6R, RPL27, TMEM245, RNF130, COMMD6, BASP1, MAPRE2, PHF20, IL18R1, BUB3, RPL18, TCERG1, LRPPRC, TIFA, MIB1, RTN3, TAP1, RPS3, ATP6V0E1, IDS, RBM6, CTBP2, SCAF11, REEP5, HSPA8, PCSK7, CPM, CLIC4, CLEC7A, AIF1, SPPL2A, NRIP1, PTBP3, ADAP2, RPL7A, FCRL5, RBX1, SRGAP1, BIRC3, SNX5, BTBD7, MARCKS, SWAP70, SCN7A, JAK2, DLC1, RGL1, IL33R, ITK, TPM3, GLS, ARHGAP24, DOCK5, SF3B1, CCL5, GNG7, ITGA8, KIAA0930, CD3D, TMEM106B, TNRC6C, TUT4, YLPM1, KDM7A, DPYD, DIPK1A, GBE1, TMEM214, ENPP2, VDAC1, RPL36AL, CCNC, TRIM38, HADHB, MS4A4A, B4GALT3, IER3IP1, DHX9, CAT, TMEM14C, RPS19, SUCLG2, TRA2A, CTSC, VPS29, SIGLEC6, CTNND1, DR1, MT-ND1, BNIP3L, PLAC8, HLA-DQA1, ODF2L, RHEX, OSBPL8, VASP, ENAM, B2M, GNG5, NKTR, CLK1, SLC25A5, PSIP1, RPL13, IL10RA, TCF12, P4HB, NAP1L1, ZBTB44, SP100, SGMS1, CD44, SKAP2, PPP1CB, PURA, SFPQ, GAS7, CDK2AP2, SEC11C, RAP1A, RASSF2, ITGB2, SMAD4, ARHGAP5, ANKRD11, DDHD1, RPN1, CD2AP, RHOBTB3, PARP4, CNOT7, PAK2, RPL10A, CREG1, ADGRE5, AP2M1, ZMYM2, ARMCX3, HVCN1, NIBAN2, CR1, PRRC2C, EIF4G2, ALDOA, SDCBP, HOOK3, SRP19, PPIG, GBP5, PPM1B, MS4A1, PHACTR1, BBX, COTL1, ATP8A1, HIPK2, MECP2, CMTM6, GIT2, AOAH, PPP3CA, TPM4, KIAA1549, CSGALNACT2, ZFYVE16, SLC46A3, PCNX4, EVL, ATRAID, MBD2, MARCHF1, ATF7IP, TMEM184B, RBM25, KDELR2, IREB2, ZRANB2, ELF1, PITPNC1, SPCS1, ABCC5, ZFHX3, S100A11, PLXDC2, GATAD1, TRIR, CIITA, CD84, STAT6, SLC17A9, MIS18BP1, ANXA5, JARID2, USP7, CAV1, GAPDH, PABPC4, PTPN12, EWSR1, CKAP5, PRCP, SEC24D, PLPP5, ARHGAP9, RBM39, IL7R, SRP54, P2RX5, PTPN4, SCD, MAP4K4, PBRM1, DDX3X, EPB41L2, METTL9, NCOA1, RGS1, UGCG, ARGLU1, ERGIC3, TRAM1, CAPZA1, FAM13A, CNOT2, SPOPL, SAMD9, RAB8B, LBR, KIF5B, UBE2W, MOB1B, ANKRD10, SOD2, CGGBP1, ATXN2, UBE2J1, SESN3, AKAP13, BCL2, UVRAG, CLMN, PNRC1, CLCN3, NPEPPS, CTSL, MYO5A, OSTC, ABCB1, RPS20, CD53, CELF2, MT-ND4, SLC7A7, TMEM33, STAB1, SYNE1, MKLN1, IPO7, CADPS, NT5C3A, RDX, CDC42SE1, ARPC5, ATP5MG, PREB, ITGAM, CLASP2, PKN2, TMX3, UBE2R2, EVI5, CNIH1, ATP5F1B, DEK, MYB, TIA1, FKBP1A, CASP4, COX7A2L, MAGT1, SLC44A1, KLRB1, BCL11B, ZFAND5, RUNX3, CDK17, NIPBL, SLC23A2, RBL2, CCSER2, IGSF6, LZTFL1, MT-ND5, RAD50, DHX36, CASP1, ZC3HAV1, HM13, ATP5PB, MYH9, IFITM3, REG1A, KLF12, STMP1, CTSG, USP14, ABI1, IL32, PARP8, CD52, TBC1D5, ZNF292, RPLP0, CHMP1B, SLC5A3, ZFP36, AP1S2, AGO3, COX6C, VPS13B, INO80D, RPL15, ALS2, RNF144A, PLSCR1, SRSF11, EPB41L1, CAPN2, TRIM44, GRAP2, UBA1, CR2, WAC, CTNNBL1, KDELR3, SOAT1, PTPN2, SEC22C, UBL3, H4C3, PHACTR2, CXCL16, SLC4A7, PIKFYVE, HLA-A, RPL37, SLC16A7, BTN3A1, PRKACB, HLA-DOA, DAD1, HSPH1, TSC22D3, SEL1L, CMIP, PPP4R3A, TET2, TRIM14, CLIC2, SNX10, FUT8, GATA2, PRR13, VAPA, FER, TLN1, MAN2A1, PCMT1, ZNRF1, ITSN1, UBQLN1, RBM3, EIF4G3, SH3BP2, SLC8A3, TRIP12, ATP11B, CCDC88C, FUCA1, DHRS7, PTGS1, RNF13, HSPA9, MAP1LC3B, WWP1, SP140, PRKDC, LYPLA1, DOCK8, CCT2, CUL5, PPP1R12A, SETX, DOCK10, FAR1, RBMX, RHOA, RPS8, SPOCK2, FGFR1OP2, BMPR2, CD46, KLHL24, SIGLEC1, TMEM59, PBX1, PSMB2, MAST4, PRKCA, ERBIN, ACTR2, KRCC1, MKNK1, PDIA6, TSPAN3, DMXL2, RIF1, SUMO3, EPSTI1, SIRPA, A2M, STX3, ADAMDEC1, CNPY3, PAK1, SCIMP, HELZ, CYSLTR1, CHPF, LARP4B, SH3BGRL, HLA-F, INTS6L, IRF4, EIF2AK3, USP47, SMS, COX8A, SLC25A36, WDFY2, ANAPC16, SP140L, TNRC6A, CHSY1, SVIP, GPATCH2L, TAF7, AP1G1, KMT2C, ANXA4, XPO1, CUX1, DRAM2, PRRC2B, SEMA4D, PCGF5, SLC25A24, TUBB, LAT2, PHF10, SERPINB9, SEC11A, NAA50, GGNBP2, MANBA, CCDC50, PTTG1IP, RAB31, FNBP1, ARFGEF1, SMAP2, SLC26A2, GRSF1, OST4, EFHD2, RGS2, OTULINL, SELENOK, TMCO1, NEMF, FBXL5, TMSB4X, POLK, SERP1, TPI1, JMJD1C, SPPL3, TCP1, ATP5MC2, SLAMF7, HLA-DOB, MKRN1, GABARAPL2, ATXN1, NR1D2, SLK, H2AZ2, ZFP36L2, ASAH1, HNRNPUL1, EIF4A2, CD59, RPS24, CPVL, DNAJA1, NFKB1, TLE4, GIMAP7, RNASEH2B, ARIH2, VOPP1, FNDC3A, MPC1, VASH1, CPNE5, SRI, GOLGA8B, RABGAP1L, ANO6, LAMP1, DUT, PCBP2, TPT1, ELMO1, CKAP4, FAM107B, PRDM1, POU2F2, AGO2, VAV3, PDLIM5, SEPTIN11, GLG1, IFNGR2, RAF1, S100A4, PRP4K, TC2N, PPP4R3B, DNMT3A, ASH1L, ZMYND11, DHRS9, ZNF207, BLTP3A, YWHAE, RUBCNL, KIDINS220, TMEM258, WASHC4, SFT2D2, PSMA7, ZBTB4, INPP4A, MARCHF7, ABCA5, CALHM6, PLEK, LITAF, SAP18, CAPG, ANKRD36C, ARFGAP3, CD83, UBE2D1, FMNL2, RAC2, OGT, KHDRBS1, SYNRG, ZNF24, SUZ12, SEC24A, MBNL2, C1QB, MEF2A, RPLP2, CRTAP, RACK1, DST, TENT5A, IVNS1ABP, MYCBP2, ITM2B, KCNN3, XIAP, SNX30, DEGS1, DDX46, SSH2, PPIP5K2, CD163, MED13, KMT2A, CDK15, CD3G, TTC17, RPL35A, SMC5, MSL1, NFATC2IP, PLA2G7, PDLIM1, EVI2B, MBP, LIMS1, ANKRD44, C1QA, ATP5F1C, RPS29, BIRC6, MTR, LRBA, RALGPS2, HSPA5, ATG3, SSH1, DAZAP2, HNRNPK, GRK3, HNRNPF, ITGA1, RYBP, SLC11A2, AAK1, CLU, DDI2, EPB41, MPEG1, TAB2, FCER1G, TP53INP1, PSMD11, EAF2, LPIN2, INSIG1, ZNF644, SUMO2, PAIP2, QKI, N4BP2L2, AHNAK, IFNAR2, ADA2, DAPK1, RPL12, BLNK, SH3BP5, CD4, NHSL3, DNAJB9, AFF4, TRIM33, TPR, CCNDBP1, ZFP36L1, VPS35, KDM5A, SLC12A7, LEPROTL1, OSBPL3, PIM2, HLA-DPB1, ARHGEF3, GLUL, SMAD5, SCAPER, PRDX3, NUFIP2, ZMIZ1, ALG5, VPS36, EIF3E, PHKB, NCKAP1L, CD2, EDEM3, KLHL6, HSP90AA1, KIT, PAN3, NUDT3, ELK4, FBH1, ZNF280D, ZNF638, BTF3, SEC23B, RPS17, DENND4C, AKAP11, LPXN, BPTF, SURF4, DYNC1H1, ENTPD1, HP1BP3, IL13RA1, DDX6, YBX1, PIP4K2A, HSPA13, CARD8, GOLIM4, FADS1, RNF149, HES1, CD160, TRPM7, CD9, RICTOR, USP24, EML4, ARHGDIB, CDC50A, SEL1L3, RPL19, G3BP1, HOPX, HOOK1, NSD3, CCDC186, MDFIC, PCNX1, ACTB, RBM26, TMEM176B, HECTD1, PRRG3, RPL5
